Paper: PMC10224979 (part 1 of 2)
Source: Rummagene, which extracts columns of genes from supplementary tables. Genes are given as human symbols even where the study used another organism, and not in the table's order.

Column: 41598_2023_35468_MOESM4_ESM.xlsx-1092_upregulated_DEGs-Supplementary_file_1_DEGs_FECD_vs_Control; 41598_2023_35468_MOESM4_ESM.xlsx-1105_converted_up_genes-Supplementary_file_1_DEGs_FECD_vs_Control
Caption: Overall, 24,636 genes were extracted from the 60,**1**  Supplementary Information 4
Genes (680): A2M ABCA6 ABCB1 ACCS ACKR1 ADAM12 ADAM28 ADAM33 ADAMTS12 ADAMTS7 ADAMTSL4 ADCY2 ADCY6 ADGRA2 ADGRA3 ADGRB2 ADGRE2 ADORA1 AEBP1 AFAP1 AGAP5 AGAP6 AGAP9 AGRN AIF1 AK5 AKAP12 ALAS2 ALDH3B1 ALOX5AP ALPK2 ALX4 AMZ1 ANGPT1 ANK2 ANK3 ANKAR ANKH ANKMY1 ANKRD1 ANKRD23 ANKRD33B ANKRD53 ANKRD61 ANTXR1 ANTXR2 AOX1 APBA2 APELA APLN APOC1 APOL1 APOL3 APOL4 ARHGAP18 ARHGAP28 ARL17B ARVCF ARX ATOH8 ATP11A ATP6V0A4 BAMBI BDKRB2 BDNF BGN BIVM BMP1 BMP3 BMP6 BOC BRICD5 BSN BST1 BST2 C1QA C1QB C1QC C1QTNF1 C1QTNF6 C1RL C2 C3 C4A CA1 CACNA1F CACNB4 CAD CADM3 CALHM2 CAPN6 CASTOR2 CBX8 CCDC136 CCDC154 CCDC188 CCDC68 CCDC69 CCDC80 CCND2 CCNI2 CCR1 CD14 CD163 CD200 CD74 CD93 CDC42EP1 CDC7 CDH11 CDH24 CDK6 CDON CELF6 CEMIP CEP295NL CES3 CES4A CFAP144 CFAP44 CFAP46 CFAP54 CFAP70 CFAP90 CFH CFI CHEK2 CHI3L1 CHST6 CLDN15 CLDN2 CLEC2D CLEC5A CLHC1 CLIC6 CLSTN3 CMKLR1 CNTN3 COCH COL1A1 COL26A1 COL3A1 COL4A1 COL4A2 COL5A1 COL6A1 COL6A2 COL8A1 CORO1A CPLANE1 CPLANE2 CPVL CRB2 CROCC CRYBB2 CRYGS CSF1R CSF2RB CST1 CST2 CST4 CTHRC1 CTSA CXCR6 CYBB CYBC1 CYBRD1 CYP24A1 CYP27A1 CYP2D6 CYTH4 DAAM2 DAB1 DCDC2 DCLK1 DDX60 DDX60L DECR2 DENND6B DEPP1 DFFB DGKI DIRAS3 DISP1 DMBT1 DNAAF4 DNAH6 DOCK8 DTX4 DYNC2H1 EBF4 ECHDC2 ECM2 EDDM13 EDN3 EDNRA EFEMP1 ELMOD2 ENPEP EPCIP EPS8 ERAP2 ERCC6L ESM1 EVI2B EXD3 EZHIP F5 FAM174B FAM227A FAM234A FAP FBN1 FCER1G FCGR1A FCGR2B FCGR3A FGD3 FGF17 FGF9 FGL2 FGR FHL2 FLRT1 FLRT2 FMNL1 FN1 FRY FRZB FUT2 GABRE GALNT1 GALNT10 GALNT14 GALNT7 GATA6 GBP2 GBP4 GDF5 GDPD5 GFRA1 GGT5 GLIPR2 GNB3 GNS GOLGA8M GOLGA8O GOLM1 GPC3 GPC4 GPR171 GPR34 GPR65 GPRIN2 GPX7 GPX8 GRAMD2A GRAP2 GSC GUCY1A2 H3C3 H6PD HAMP HBA1 HBA2 HBB HCK HDAC4 HEG1 HEMGN HERC6 HHIPL1 HLA-DPA1 HLA-DRA HLA-DRB1 HLCS HNMT HSD17B2 HSPG2 HTR1D ICA1 IFI30 IFI44 IFI44L IFITM2 IFITM3 IGF1 IGFBP2 IGFBP4 IGFBP7 IGIP IGSF6 IL10RB IL15 IL4I1 IQCE IQSEC3 ITGA11 ITGA3 ITGAX ITGB2 ITGB8 ITIH5 JADE2 JAK3 JAZF1 KCNE3 KCNIP2 KCNQ4 KCNT2 KIFC3 KISS1 KLHDC7A KLHL4 KRT7 KRT80 KRT81 L3MBTL3 LAMA5 LAMP3 LAPTM5 LCAT LCNL1 LDLRAD4 LGALS9 LILRB2 LIME1 LIPT2 LMX1B LOC102723475 LOC102724652 LOC107983987 LOC124902694 LOX LOXL1 LRP5 LRRC32 LRRC37A LTBP2 LXN LY75 LY75-CD302 LYN LYVE1 LYZ MADCAM1 MAP1LC3C MAP3K12 MAPK11 MAPK12 MARCO MARVELD1 MAST3 MATN3 MAVS MCAM MCC MCOLN2 MCOLN3 MDFIC MDK MEGF6 MELTF MEST METTL24 MFAP2 MGAT3 MGP MLKL MLLT1 MME MMP2 MMP25 MMP9 MNDA MORC4 MOXD1 MPEG1 MRC1 MRGPRF MRI1 MS4A4A MS4A7 MSMP MSR1 MVB12B MYBPH MYO1G MYRF NALF1 NCF4 NCKAP5 NDST1 NEB NEGR1 NEK6 NEURL1B NKD2 NMI NNMT NOX4 NPAS3 NPM2 NPR3 NREP NRP1 NSUN7 NTN3 NTN4 NUTM2A NXPE4 ODF2L OLFML2B OLFML3 OR51C1 OR51E2 OR52B6 OSMR OXTR P2RY14 P3H2 PABPC1L PACS1 PADI2 PALLD PALM2AKAP2 PAPSS2 PAQR8 PARP12 PARP4 PARP9 PCDH10 PCDHAC2 PCP4 PCSK1 PCSK6 PDE10A PDE11A PDE5A PDGFB PDGFRB PDPN PDZRN4 PEAR1 PGGHG PHLDB1 PIEZO2 PIK3AP1 PKD2 PLAC9 PLCB2 PLEKHA4 PLEKHG1 PLEKHG4B PLEKHH1 PLGLB2 PLTP PLXNA1 PLXND1 PNMA2 POGLUT3 POSTN POTEC PPP1R9A PRDM6 PREX1 PRICKLE1 PRICKLE4 PRKCH PROS1 PRR15 PRR16 PRR4 PRR5L PRSS23 PSTPIP1 PTK7 PTPRJ PTPRU PXDN PXMP4 RAB11FIP1 RAB11FIP3 RAB11FIP4 RAB36 RAB40A RABL2A RARRES1 RARRES2 RASGRF2 RASGRP2 RBFOX1 RCAN1 RDH10 RDH5 RECK RECQL4 RGL2 RGS22 RHOJ RIPK3 RNASE1 RNASEL RNF112 RNF113B RNF135 RNF207 RNPEPL1 SAA1 SAMHD1 SASH3 SCCPDH SCIMP SCN8A SCRG1 SCUBE3 SEC31B SELENON SELL SELPLG SEMA4F SEMA5A SERPINA1 SERPINA3 SERPINB4 SETBP1 SEZ6L2 SFI1 SFXN2 SGK2 SH3RF3 SHOX SHROOM1 SHROOM4 SKP2 SLC11A1 SLC13A4 SLC15A3 SLC16A12 SLC16A9 SLC18A2 SLC26A4 SLC27A6 SLC2A10 SLC2A5 SLC34A3 SLC40A1 SLC43A3 SLC44A2 SLC46A1 SLC6A20 SLF1 SMAD6 SNED1 SPAG17 SPAG6 SPARC SPATA17 SPDYE1 SPDYE2 SPDYE3 SPDYE6 SPDYE8 SPDYE9 SPEG SPI1 SPIDR SPINT1 SPP1 SPTB SPTBN5 SQOR SRPX2 ST3GAL5 STAB1 STAG3 STAT2 STOX2 SULF1 SULF2 SULT1A4 SUSD2 SVEP1 SYNE3 SYT12 SYT15 SYT15B TAS2R13 TAS2R20 TAS2R3 TAS2R4 TBC1D10C TBC1D16 TBX1 TBXA2R TCIRG1 TCTN1 TENM2 TENM3 TENM4 TGFB2 TGFB3 THBD THBS2 THBS3 THEMIS2 THSD4 TIA1 TIMP1 TINAGL1 TIPE2 TMEM130 TMEM254 TMEM35B TMEM45A TMEM63A TMEM80 TNC TNFRSF11B TNFRSF1B TNFRSF25 TNS3 TP53I11 TPCN2 TPM1 TRAIP TRANK1 TREM2 TRIM17 TRIM6-TRIM34 TRIM65 TRPV1 TSHR TSNAXIP1 TSPAN18 TSPAN4 TTLL3 TTLL4 TTYH1 TTYH3 TYRO3 TYROBP UBA7 UPP2 USP17L2 USP18 VCAN VLDLR VSIG1 VSIG10L2 VSIG4 VSIR VWA2 WNT4 XAF1 XRCC3 XYLT1 YPEL4 ZBED8 ZBTB3 ZCCHC24 ZDHHC12 ZFP82 ZKSCAN7 ZNF135 ZNF214 ZNF273 ZNF454 ZNF469 ZNF493 ZNF528 ZNF624 ZNF660 ZNF662 ZNF671 ZNF681 ZNF785 ZNF793 ZNF98 ZNF99

Column: 41598_2023_35468_MOESM4_ESM.xlsx-1274_downregulated_DEGs-Supplementary_file_1_DEGs_FECD_vs_Control; 41598_2023_35468_MOESM4_ESM.xlsx-1279_converted_down_genes-Supplementary_file_1_DEGs_FECD_vs_Control
Caption: Overall, 24,636 genes were extracted from the 60,**1**  Supplementary Information 4
Genes (1003): A4GALT ABHD5 ACADSB ACHE ADAMTS1 ADAMTS4 ADGRF4 ADIRF ADK ADM ADM5 ADRA2A ADRB1 AHCTF1 AHCYL1 AHSA1 AK1 AKIRIN2 AKR1B1 AKR1B10 AKR1C1 AKR1C2 AKR1C3 ALAS1 ALDH1A1 ALDH3A1 ALDOC ALKBH5 AMD1 AMIGO2 AMPD3 ANGPTL4 ANKRD22 ANKRD34A ANKRD37 ANXA8 ANXA8L1 AOC2 AOC3 AP1S2 APLP1 APOBEC3A APOBEC3B AQP1 AQP3 AREG ARF4 ARF6 ARG2 ARHGAP20 ARHGAP24 ARID5A ARL14 ARL4D ARL5B ARL6IP1 ARTN ATF3 ATF4 ATG101 ATOSB ATP1B1 ATP5F1B ATP5F1D ATP5MK ATP6V1G2 ATPAF1 B3GNT8 BAAT BAG3 BAG5 BAZ1A BBC3 BCAS2 BCCIP BCL2L12 BEND5 BEX2 BEX5 BHLHE40 BHLHE41 BIRC3 BLOC1S2 BMAL1 BMP2 BMP7 BNIPL BPGM BRD2 BTG1 BYSL BZW1 C11orf68 C11orf96 C1orf116 C2CD4A C2CD4B C3orf52 C6orf132 CA10 CA3 CALML3 CALY CAPNS2 CASZ1 CCDC59 CCDC71L CCDC85B CCDC86 CCK CCNE1 CCNG2 CCNL1 CCNYL1 CCT2 CCT5 CD44 CDC42EP2 CDC42EP3 CDC42EP4 CDCP1 CDH1 CDH13 CDK17 CDKN1A CDKN1B CDKN2AIP CDKN2D CDR2 CDR2L CDT1 CEBPA CEBPB CEND1 CFAP210 CHAC1 CHD1 CHD2 CHEK1 CHIC2 CHML CHMP1B CILP2 CITED4 CKB CKMT1A CKS2 CLCA2 CLCA4 CLCF1 CLDN1 CLDN4 CLDN7 CLEC2B CLP1 CMC2 CNTF CNTN4 COBLL1 COL17A1 COL7A1 COQ10B COX5B COX7A1 COX7B CP CPAMD8 CPEB2 CPXM2 CRABP1 CRABP2 CRACDL CRIP1 CRKL CRLF1 CRTAC1 CRY1 CRYAB CRYBG1 CRYBG2 CSF3 CSRNP1 CSRP2 CTH CTSV CX3CL1 CXCL1 CXCL17 CXCL2 CXCL3 CXCL8 CYCS CYLD CYP1A1 CYP1B1 CYP27B1 CYP4F11 CYP51A1 CYSTM1 DACT3 DAPL1 DBF4 DBNDD1 DCC DCT DCUN1D3 DCXR DDIT3 DDIT4 DDIT4L DDX21 DDX3X DEDD2 DENND2C DENND5A DGCR6 DIAPH1 DLL4 DMRTA2 DNAJA1 DNAJA2 DNAJB1 DNAJB11 DNAJB4 DNAJB5 DNAJB6 DNAJB9 DNTTIP2 DPM1 DRAP1 DSC2 DSC3 DSEL DSG1 DSG2 DSG3 DSP DUSP14 DUSP5 DUSP6 DUSP7 DYNC1LI1 EDAR EEF1A2 EFHD1 EFHD2 EFNA3 EFNB1 EFNB2 EGF EGLN3 EHD1 EHF EID3 EIF1 EIF1B EIF2AK3 EIF4A2 EIF4A3 EIF4E EIF5 ELF3 ELK3 ELL ELL2 ELL3 ELOVL5 EMC6 EMD EMP1 EMP2 EPGN EPHA2 EPHB1 EPHB3 EPOP EPPK1 EPS8L1 ERICH5 ERO1B ERRFI1 ESRP1 ETF1 ETS1 EVA1A EVPL EZH2 EZR F3 FA2H FABP5 FAM110C FAM222A FAM53C FAT2 FBXO2 FBXO30 FBXW7 FCGR2A FEM1C FERMT2 FGF2 FGFBP1 FGFR3 FKBP4 FKBPL FLRT3 FOSL1 FOXO3 FOXP2 FOXQ1 FSCN1 FTH1 FTL FXYD3 G0S2 G6PD GABPB1 GADD45A GADD45B GADD45G GALNT9 GALR2 GAP43 GARIN5B GBE1 GCC1 GCH1 GCLM GDF15 GDF9 GEM GHITM GJB2 GJB3 GJB4 GJB5 GJB6 GJB7 GLA GLYATL1 GLYATL2 GNA13 GNAI1 GNL3 GOT1 GPHA2 GPR3 GPR61 GRB10 GRB7 GRHL1 GRHL3 GRID1 GRPEL1 GSPT1 GTF2B GTF2F2 GTPBP4 H1-10 H1-2 H1-4 H2AC16 H2AC25 H2AX H2AZ1 H2BC15 H2BC18 H2BC21 H2BC26 H3-3B H4C16 H4C3 H4C8 HABP4 HAPSTR1 HAUS2 HAUS8 HBEGF HCAR2 HCAR3 HDAC5 HDGF HDX HES1 HIF3A HIGD1A HILPDA HK1 HK2 HLX HMCES HMGA1 HMGCR HMGCS1 HMOX1 HNRNPAB HNRNPF HNRNPH3 HPCAL1 HSD11B1 HSD17B8 HSPA14 HSPA1A HSPA1B HSPA2 HSPA4L HSPA5 HSPA9 HSPB1 HSPE1-MOB4 HSPH1 ICAM1 ID2 IDH3A IDI1 IER3 IER5 IFFO2 IFIT2 IFITM10 IFRD1 IGLON5 IL11 IL1RN IL20RB IL23A IL6 ILF2 ILRUN ING1 INHBA INSIG1 INTS6 INTS6L IPMK IRAK2 IRF1 IRF6 IRS2 IRS4 ISCA1 ISOC1 ITPKC ITPRIP IVNS1ABP JAK1 JMJD6 JPT1 JUND KATNA1 KBTBD2 KBTBD8 KCNE4 KCNJ2 KCNK1 KCTD4 KCTD9 KDM3A KDM6B KDM7A KHDC4 KHDRBS3 KIAA0513 KIF1A KIF21A KLF10 KLF11 KLF16 KLF5 KLF9 KLHL15 KLHL21 KPNA2 KPNA4 KRT12 KRT13 KRT14 KRT15 KRT16 KRT17 KRT24 KRT3 KRT4 KRT5 KRT6A LAD1 LAMB3 LGALSL LIF LMNA LMO4 LOC102724428 LOC128125822 LONRF3 LPXN LRATD1 LRIF1 LRRC8A LRRFIP2 LRRN3 LSAMP LURAP1L LUZP1 LY6D LYAR LYPD3 MAD2L1BP MAFF MAFG MAL2 MALL MANF MAP1A MAP1B MAP1LC3B2 MAP2 MAP2K1 MAP3K8 MAPK6 MAPRE1 MARCKSL1 MARK1 MARS2 MAT2A MCHR1 MCL1 ME1 MED26 MEIS1 MEX3A MEX3B MFSD2A MIMS1 MLF1 MLLT11 MMP3 MN1 MOAP1 MPC1 MPC2 MPZL2 MRGPRX3 MRPS24 MSMO1 MSX1 MSX2 MT1X MT3 MTFP1 MTHFD2 MTHFD2L MTSS1 MUC15 MUC16 MUC21 MUC22 MXD1 MXRA7 MYC MYH14 N4BP3 NAA50 NAB2 NAMPT NDRG1 NDUFAF4 NDUFB9 NECTIN4 NEDD4L NEDD9 NEFH NEFL NEFM NES NET1 NFE2L2 NFIL3 NFKB2 NFKBIA NFKBIB NFKBID NFKBIE NFKBIZ NGDN NKAPL NKX3-1 NOB1 NOCT NOG NOLC1 NOP16 NOP2 NOS2 NOVA1 NQO1 NR1D1 NR4A2 NR4A3 NRARP NRIP1 NRIP3 NTRK2 NUDT11 NUDT15 NUFIP1 NUP153 NUP62CL NXF1 NXT1 ODC1 OPCML OR2H2 OSER1 OSGIN1 OTUB2 OTUD1 OVOL1 PALS2 PARD6B PATE2 PAX6 PCDH1 PCF11 PCP4L1 PCSK5 PDCD4 PDK4 PDXP PEDS1 PEG10 PEG3 PELO PERP PFDN2 PFKFB3 PFKFB4 PGAM1 PGD PHF13 PHF23 PHLDA1 PHLDA2 PIM2 PIR PITHD1 PKP1 PKP3 PLA2G2A PLAUR PLCH2 PLIN2 PLIN3 PLPP1 PLPPR5 PMAIP1 PNMA8B PNP PNPLA8 PNRC1 POF1B POLE3 POLR1E POLR1G PPIF PPM1D PPP1R14C PPP1R15A PPP1R15B PPP1R18 PPP2CA PPP3R1 PPP4R3A PPTC7 PRDX1 PRELID3B PROM2 PRRG4 PRRX1 PRSS8 PSAT1 PSMD2 PSME3 PSME4 PTGS2 PTN PTP4A1 PTTG1 PTX3 PVALB PYCR1 PYGO2 RAB1A RAB21 RAB32 RAB33A RAB38 RAB3A RAB5IF RAB8B RAB9A RABGEF1 RAC3 RAET1G RAI2 RALYL RAN RAP2B RASD1 RASGEF1B RASSF1 RASSF8 RASSF9 RB1CC1 RBBP6 RBM8A RBP7 RCOR1 REL RELA RELB RELT RFXAP RGMA RGS16 RGS4 RHEB RHOB RHOF RHOV RHPN2 RIPK2 RIPK4 RIT1 RLF RLIM RND3 RNF103 RNF11 RNF113A RNF114 RNF122 RNF138 RNF19B RNF39 RNF6 RP2 RPAP3 RPL22L1 RPS26 RPS6KA5 RRAGD RRAS2 RRM2B RSBN1 RSRC2 RUSC2 RYBP S100A14 S100A16 S100A2 S100A3 S1PR3 SACK1A SACK1B SASH1 SAT1 SBDS SCAND3 SCEL SCML1 SDC1 SDC4 SDCBP SDCBP2 SDE2 SDF2L1 SDHA SEC24A SELENOK SEMA7A SERP1 SERPINB2 SERPINB5 SERPINE1 SERTAD1 SERTAD2 SERTAD3 SERTM1 SESN2 SFMBT2 SFN SFPQ SGK1 SH3GL3 SIRT1 SIX4 SLC15A4 SLC16A1 SLC25A33 SLC25A44 SLC38A2 SLC39A14 SLC41A1 SLC4A7 SLC7A1 SLC7A11 SLC8A3 SLCO3A1 SMAGP SMN2 SMOX SMTN SMURF2 SNAI1 SNAPC1 SNIP1 SNRPB SOCS1 SOD3 SOWAHC SOX15 SOX7 SOX9 SP4 SPAG9 SPARCL1 SPINK5 SPRR1B SPRR2A SPRY2 SPSB1 SPTY2D1 SPX SQLE SQSTM1 SRF SRSF2 SRSF3 SRXN1 ST14 STC1 STIP1 STK26 STX11 STX3 SULT2B1 SYAP1 SYT8 TACR2 TACSTD2 TAF13 TAF4B TAF7 TALDO1 TBCC TCEA3 TCEAL2 TCP1 TENT5A TENT5B TFAP2A TFAP2C TFE3 TFG TGFA TGIF1 THOC6 TIAM1 TICAM1 TIFA TIGD3 TIMM17A TIMM23 TIPARP TMED5 TMEM102 TMEM107 TMEM11 TMEM132C TMEM40 TMEM74B TMOD1 TMPRSS11D TMPRSS4 TNFAIP3 TNFRSF10A TNFRSF10D TNNI2 TNS4 TOB1 TOB2 TOPORS TOR1AIP1 TOX4 TP63 TPPP TPPP3 TRA2B TRIB1 TRIM16 TRIM29 TRIM36 TRMT10C TRPV3 TSC22D2 TSC22D3 TSPYL2 TUBA1C TUBA4A TUBB2A TUBB4B TUSC1 TWIST1 TWNK TXLNG TXN TXNRD1 U2AF1 UAP1 UBAP1 UBC UBE2D1 UBE2D3 UBE2M UBE2N UBE2S UCHL3 UCN2 UCP1 UFM1 UGDH UNC5B UPK1B UPK3BL1 UPK3BL2 UQCC4 UQCRB UQCRC1 UQCRFS1 UQCRH USP10 USP2 USP38 UTP18 VAPA VAT1L VAV3 VBP1 VDR VEGFA VPS37B WASF3 WBP11 WDR43 WDR47 WEE1 WNT11 WTAP XBP1 XDH XKR9 YAF2 YARS1 YPEL5 YRDC YWHAG YWHAQ YWHAZ YY1AP1 ZBTB2 ZBTB21 ZBTB43 ZBTB7B ZBTB9 ZC3H12A ZEB1 ZFAND2A ZFAND5 ZFP36L1 ZFP37 ZFP91 ZNF143 ZNF165 ZNF223 ZNF281 ZNF296 ZNF304 ZNF367 ZNF385D ZNF503 ZNF574 ZNF593 ZNF593OS ZNF597 ZNF614 ZNF622 ZNF703 ZNF750 ZNG1C ZNRD2 ZPR1 ZSWIM4

Column: 41598_2023_35468_MOESM4_ESM.xlsx-1105_converted_up_genes-Unnamed_3
Caption: Overall, 24,636 genes were extracted from the 60,**1**  Supplementary Information 4
Genes (684): A2M ABCA6 ABCB1 ACCS ACKR1 ADAM12 ADAM28 ADAM33 ADAMTS12 ADAMTS7 ADAMTSL4 ADCY2 ADCY6 ADGRA2 ADGRA3 ADGRB2 ADGRE2 ADORA1 AEBP1 AFAP1 AGAP5 AGAP6 AGAP9 AGRN AIF1 AK5 AKAP12 ALAS2 ALDH3B1 ALOX5AP ALPK2 ALX4 AMZ1 ANGPT1 ANK2 ANK3 ANKAR ANKH ANKMY1 ANKRD1 ANKRD23 ANKRD33B ANKRD53 ANKRD61 ANTXR1 ANTXR2 AOX1 APBA2 APELA APLN APOC1 APOL1 APOL3 APOL4 ARHGAP18 ARHGAP28 ARL17B ARVCF ARX ATOH8 ATP11A ATP6V0A4 BAMBI BDKRB2 BDNF BGN BIVM BMP1 BMP3 BMP6 BOC BRICD5 BSN BST1 BST2 C1QA C1QB C1QC C1QTNF1 C1QTNF6 C1RL C2 C3 C4A CA1 CACNA1F CACNB4 CAD CADM3 CALHM2 CAPN6 CASTOR2 CBX8 CCDC136 CCDC154 CCDC188 CCDC68 CCDC69 CCDC80 CCND2 CCNI2 CCR1 CD14 CD163 CD200 CD74 CD93 CDC42EP1 CDC7 CDH11 CDH24 CDK6 CDON CELF6 CEMIP CEP295NL CES3 CES4A CFAP144 CFAP44 CFAP46 CFAP54 CFAP70 CFAP90 CFH CFI CHEK2 CHI3L1 CHST6 CLDN15 CLDN2 CLEC2D CLEC5A CLHC1 CLIC6 CLSTN3 CMKLR1 CNTN3 COCH COL1A1 COL26A1 COL3A1 COL4A1 COL4A2 COL5A1 COL6A1 COL6A2 COL8A1 CORO1A CPLANE1 CPLANE2 CPVL CRB2 CROCC CRYBB2 CRYGS CSF1R CSF2RB CST1 CST2 CST4 CTHRC1 CTSA CXCR6 CYBB CYBC1 CYBRD1 CYP24A1 CYP27A1 CYP2D6 CYTH4 DAAM2 DAB1 DCDC2 DCLK1 DDX60 DDX60L DECR2 DENND6B DEPP1 DFFB DGKI DIRAS3 DISP1 DMBT1 DNAAF4 DNAH6 DOCK8 DTX4 DYNC2H1 EBF4 ECHDC2 ECM2 EDDM13 EDN3 EDNRA EFEMP1 ELMOD2 ENPEP EPCIP EPS8 ERAP2 ERCC6L ESM1 EVI2B EXD3 EZHIP F5 FAM174B FAM227A FAM234A FAP FBN1 FCER1G FCGR1A FCGR2B FCGR3A FGD3 FGF17 FGF9 FGL2 FGR FHL2 FLRT1 FLRT2 FMNL1 FN1 FRY FRZB FUT2 GABRE GALNT1 GALNT10 GALNT14 GALNT7 GATA6 GBP2 GBP4 GDF5 GDPD5 GFRA1 GGT5 GLIPR2 GNB3 GNS GOLGA8M GOLGA8O GOLM1 GPC3 GPC4 GPR171 GPR34 GPR65 GPRIN2 GPX7 GPX8 GRAMD2A GRAP2 GSC GUCY1A2 H3C3 H6PD HAMP HBA1 HBA2 HBB HCK HDAC4 HEG1 HEMGN HERC6 HHIPL1 HLA-DPA1 HLA-DRA HLA-DRB1 HLCS HNMT HSD17B2 HSPG2 HTR1D HYDIN ICA1 IFI30 IFI44 IFI44L IFITM2 IFITM3 IGF1 IGFBP2 IGFBP4 IGFBP7 IGIP IGSF6 IL10RB IL15 IL4I1 IQCE IQSEC3 ITGA11 ITGA3 ITGAX ITGB2 ITGB8 ITIH5 JADE2 JAK3 JAZF1 KCNE3 KCNIP2 KCNQ4 KCNT2 KIFC3 KISS1 KLHDC7A KLHL4 KRT7 KRT80 KRT81 L3MBTL3 LAMA5 LAMP3 LAPTM5 LCAT LCNL1 LDLRAD4 LGALS9 LILRB2 LIME1 LIPT2 LMX1B LOC102723475 LOC102724652 LOC107983987 LOX LOXL1 LRP5 LRRC32 LRRC37A LTBP2 LXN LY75 LY75-CD302 LYN LYVE1 LYZ MADCAM1 MAP1LC3C MAP3K12 MAPK11 MAPK12 MARCO MARVELD1 MAST3 MATN3 MAVS MCAM MCC MCOLN2 MCOLN3 MDFIC MDK MEGF6 MELTF MEST METTL24 MFAP2 MGAT3 MGP MLKL MLLT1 MME MMP2 MMP25 MMP9 MNDA MORC4 MOXD1 MPEG1 MRC1 MRGPRF MRI1 MS4A4A MS4A7 MSMP MSR1 MT-ND3 MT-ND6 MVB12B MYBPH MYO18A MYO1G MYRF NALF1 NCF4 NCKAP5 NDST1 NEB NEGR1 NEK6 NEURL1B NKD2 NMI NNMT NOX4 NPAS3 NPM2 NPR3 NREP NRP1 NSUN7 NTN3 NTN4 NUTM2A NXPE4 ODF2L OLFML2B OLFML3 OR51C1 OR51E2 OR52B6 OSMR OXTR P2RY14 P3H2 PABPC1L PACS1 PADI2 PALLD PALM2AKAP2 PAPSS2 PAQR8 PARP12 PARP4 PARP9 PCDH10 PCDHAC2 PCP4 PCSK1 PCSK6 PDE10A PDE11A PDE5A PDGFB PDGFRB PDPN PDZRN4 PEAR1 PGGHG PHLDB1 PIEZO2 PIK3AP1 PKD2 PLAC9 PLCB2 PLEKHA4 PLEKHG1 PLEKHG4B PLEKHH1 PLGLB2 PLTP PLXNA1 PLXND1 PNMA2 POGLUT3 POSTN POTEC PPP1R9A PRDM6 PREX1 PRICKLE1 PRICKLE4 PRKCH PROS1 PRR15 PRR16 PRR4 PRR5L PRSS23 PSTPIP1 PTK7 PTPRJ PTPRU PXDN PXMP4 RAB11FIP1 RAB11FIP3 RAB11FIP4 RAB36 RAB40A RABL2A RARRES1 RARRES2 RASGRF2 RASGRP2 RBFOX1 RCAN1 RDH10 RDH5 RECK RECQL4 RGL2 RGS22 RHOJ RIPK3 RNASE1 RNASEL RNF112 RNF113B RNF135 RNF207 RNPEPL1 SAA1 SAMHD1 SASH3 SCCPDH SCIMP SCN8A SCRG1 SCUBE3 SEC31B SELENON SELL SELPLG SEMA4F SEMA5A SERPINA1 SERPINA3 SERPINB4 SETBP1 SEZ6L2 SFI1 SFXN2 SGK2 SH3RF3 SHOX SHROOM1 SHROOM4 SKP2 SLC11A1 SLC13A4 SLC15A3 SLC16A12 SLC16A9 SLC18A2 SLC26A4 SLC27A6 SLC2A10 SLC2A5 SLC34A3 SLC40A1 SLC43A3 SLC44A2 SLC46A1 SLC6A20 SLF1 SMAD6 SNED1 SPAG17 SPAG6 SPARC SPATA17 SPDYE1 SPDYE11 SPDYE2 SPDYE3 SPDYE6 SPDYE8 SPDYE9 SPEG SPI1 SPIDR SPINT1 SPP1 SPTB SPTBN5 SQOR SRPX2 ST3GAL5 STAB1 STAG3 STAT2 STOX2 SULF1 SULF2 SULT1A4 SUSD2 SVEP1 SYNE3 SYT12 SYT15 TAS2R13 TAS2R20 TAS2R3 TAS2R4 TBC1D10C TBC1D16 TBX1 TBXA2R TCIRG1 TCTN1 TENM2 TENM3 TENM4 TGFB2 TGFB3 THBD THBS2 THBS3 THEMIS2 THSD4 TIA1 TIMP1 TINAGL1 TIPE2 TMEM130 TMEM254 TMEM35B TMEM45A TMEM63A TMEM80 TNC TNFRSF11B TNFRSF1B TNFRSF25 TNS3 TP53I11 TPCN2 TPM1 TRAIP TRANK1 TREM2 TRIM17 TRIM6-TRIM34 TRIM65 TRPV1 TSHR TSNAXIP1 TSPAN18 TSPAN4 TTLL3 TTLL4 TTYH1 TTYH3 TYRO3 TYROBP UBA7 UPP2 USP17L2 USP18 VCAN VLDLR VSIG1 VSIG10L2 VSIG4 VSIR VWA2 WNT4 XAF1 XRCC3 XYLT1 YPEL4 ZBED8 ZBTB3 ZCCHC24 ZDHHC12 ZFP82 ZKSCAN7 ZNF117 ZNF135 ZNF214 ZNF273 ZNF454 ZNF469 ZNF493 ZNF528 ZNF624 ZNF660 ZNF662 ZNF671 ZNF681 ZNF785 ZNF793 ZNF98 ZNF99

Column: 41598_2023_35468_MOESM4_ESM.xlsx-1279_converted_down_genes-Unnamed_3
Caption: Overall, 24,636 genes were extracted from the 60,**1**  Supplementary Information 4
Genes (1001): A4GALT ABHD5 ACADSB ACHE ADAMTS1 ADAMTS4 ADGRF4 ADIRF ADK ADM ADM5 ADRA2A ADRB1 AHCTF1 AHCYL1 AHSA1 AK1 AKIRIN2 AKR1B1 AKR1B10 AKR1C1 AKR1C2 AKR1C3 ALAS1 ALDH1A1 ALDH3A1 ALDOC ALKBH5 AMD1 AMIGO2 AMPD3 ANGPTL4 ANKRD22 ANKRD34A ANKRD37 ANXA8 ANXA8L1 AOC2 AOC3 AP1S2 APLP1 APOBEC3A APOBEC3B AQP1 AQP3 AREG ARF4 ARF6 ARG2 ARHGAP20 ARHGAP24 ARID5A ARL14 ARL4D ARL5B ARL6IP1 ARTN ATF3 ATF4 ATG101 ATOSB ATP1B1 ATP5F1B ATP5F1D ATP5MK ATP6V1G2 ATPAF1 B3GNT8 BAAT BAG3 BAG5 BAZ1A BBC3 BCAS2 BCCIP BCL2L12 BEND5 BEX2 BEX5 BHLHE40 BHLHE41 BIRC3 BLOC1S2 BMAL1 BMP2 BMP7 BNIPL BPGM BRD2 BTG1 BYSL BZW1 C11orf68 C11orf96 C1orf116 C2CD4A C2CD4B C3orf52 C6orf132 CA10 CA3 CALML3 CALY CAPNS2 CASZ1 CCDC59 CCDC71L CCDC85B CCDC86 CCK CCNE1 CCNG2 CCNL1 CCNYL1 CCT2 CCT5 CD44 CDC42EP2 CDC42EP3 CDC42EP4 CDCP1 CDH1 CDH13 CDK17 CDKN1A CDKN1B CDKN2AIP CDKN2D CDR2 CDR2L CDT1 CEBPA CEBPB CEND1 CFAP210 CHAC1 CHD1 CHD2 CHEK1 CHIC2 CHML CHMP1B CILP2 CITED4 CKB CKMT1A CKS2 CLCA2 CLCA4 CLCF1 CLDN1 CLDN4 CLDN7 CLEC2B CLP1 CMC2 CNTF CNTN4 COBLL1 COL17A1 COL7A1 COQ10B COX5B COX7A1 COX7B CP CPAMD8 CPEB2 CPXM2 CRABP1 CRABP2 CRACDL CRIP1 CRKL CRLF1 CRTAC1 CRY1 CRYAB CRYBG1 CRYBG2 CSF3 CSRNP1 CSRP2 CTH CTSV CX3CL1 CXCL1 CXCL17 CXCL2 CXCL3 CXCL8 CYCS CYLD CYP1A1 CYP1B1 CYP27B1 CYP4F11 CYP51A1 CYSTM1 DACT3 DAPL1 DBF4 DBNDD1 DCC DCT DCUN1D3 DCXR DDIT3 DDIT4 DDIT4L DDX21 DDX3X DEDD2 DENND2C DENND5A DGCR6 DIAPH1 DLL4 DMRTA2 DNAJA1 DNAJA2 DNAJB1 DNAJB11 DNAJB4 DNAJB5 DNAJB6 DNAJB9 DNTTIP2 DPM1 DRAP1 DSC2 DSC3 DSEL DSG1 DSG2 DSG3 DSP DUSP14 DUSP5 DUSP6 DUSP7 DYNC1LI1 EDAR EEF1A2 EFHD1 EFHD2 EFNA3 EFNB1 EFNB2 EGF EGLN3 EHD1 EHF EID3 EIF1 EIF1B EIF2AK3 EIF4A2 EIF4A3 EIF4E EIF5 ELF3 ELK3 ELL ELL2 ELL3 ELOVL5 EMC6 EMD EMP1 EMP2 EPGN EPHA2 EPHB1 EPHB3 EPOP EPPK1 EPS8L1 ERICH5 ERO1B ERRFI1 ESRP1 ETF1 ETS1 EVA1A EVPL EZH2 EZR F3 FA2H FABP5 FAM110C FAM222A FAM53C FAT2 FBXO2 FBXO30 FBXW7 FCGR2A FEM1C FERMT2 FGF2 FGFBP1 FGFR3 FKBP4 FKBPL FLRT3 FOSL1 FOXO3 FOXP2 FOXQ1 FSCN1 FTH1 FTL FXYD3 G0S2 G6PD GABPB1 GADD45A GADD45B GADD45G GALNT9 GALR2 GAP43 GARIN5B GBE1 GCC1 GCH1 GCLM GDF15 GDF9 GEM GHITM GJB2 GJB3 GJB4 GJB5 GJB6 GJB7 GLA GLYATL1 GLYATL2 GNA13 GNAI1 GNL3 GOT1 GPHA2 GPR3 GPR61 GRB10 GRB7 GRHL1 GRHL3 GRID1 GRPEL1 GSPT1 GTF2B GTF2F2 GTPBP4 H1-10 H1-2 H1-4 H2AC16 H2AC18 H2AC25 H2AX H2AZ1 H2BC15 H2BC18 H2BC21 H2BC26 H3-3B H4C3 H4C8 HABP4 HAPSTR1 HAUS2 HAUS8 HBEGF HCAR2 HCAR3 HDAC5 HDGF HDX HES1 HIF3A HIGD1A HILPDA HK1 HK2 HLX HMCES HMGA1 HMGCR HMGCS1 HMOX1 HNRNPAB HNRNPF HNRNPH3 HPCAL1 HSD11B1 HSD17B8 HSPA14 HSPA1A HSPA1B HSPA2 HSPA4L HSPA5 HSPA9 HSPB1 HSPE1-MOB4 HSPH1 ICAM1 ID2 IDH3A IDI1 IER3 IER5 IFFO2 IFIT2 IFITM10 IFRD1 IGLON5 IL11 IL1RN IL20RB IL23A IL6 ILF2 ILRUN ING1 INHBA INSIG1 INTS6 INTS6L IPMK IRAK2 IRF1 IRF6 IRS2 IRS4 ISCA1 ISOC1 ITPKC ITPRIP IVNS1ABP JAK1 JMJD6 JPT1 JUND KATNA1 KBTBD2 KBTBD8 KCNE4 KCNJ2 KCNK1 KCTD4 KCTD9 KDM3A KDM6B KDM7A KHDC4 KHDRBS3 KIAA0513 KIF1A KIF21A KLF10 KLF11 KLF16 KLF5 KLF9 KLHL15 KLHL21 KPNA2 KPNA4 KRT12 KRT13 KRT14 KRT15 KRT16 KRT17 KRT24 KRT3 KRT4 KRT5 KRT6A LAD1 LAMB3 LGALSL LIF LMNA LMO4 LONRF3 LPXN LRATD1 LRIF1 LRRC8A LRRFIP2 LRRN3 LSAMP LURAP1L LUZP1 LY6D LYAR LYPD3 MAD2L1BP MAFF MAFG MAL2 MALL MANF MAP1A MAP1B MAP1LC3B2 MAP2 MAP2K1 MAP3K8 MAPK6 MAPRE1 MARCKSL1 MARK1 MARS2 MAT2A MCHR1 MCL1 ME1 MED26 MEIS1 MEX3A MEX3B MFSD2A MIMS1 MLF1 MLLT11 MMP3 MN1 MOAP1 MPC1 MPC2 MPZL2 MRGPRX3 MRPS24 MSMO1 MSX1 MSX2 MT1X MT3 MTFP1 MTHFD2 MTHFD2L MTSS1 MUC15 MUC16 MUC21 MUC22 MXD1 MXRA7 MYC MYH14 N4BP3 NAA50 NAB2 NAMPT NDRG1 NDUFAF4 NDUFB9 NECTIN4 NEDD4L NEDD9 NEFH NEFL NEFM NES NET1 NFE2L2 NFIL3 NFKB2 NFKBIA NFKBIB NFKBID NFKBIE NFKBIZ NGDN NKAPL NKX3-1 NOB1 NOCT NOG NOLC1 NOP16 NOP2 NOS2 NOVA1 NQO1 NR1D1 NR4A2 NR4A3 NRARP NRIP1 NRIP3 NTRK2 NUDT11 NUDT15 NUFIP1 NUP153 NUP62CL NXF1 NXT1 ODC1 OPCML OR2H2 OSER1 OSGIN1 OTUB2 OTUD1 OVOL1 PARD6B PATE2 PAX6 PCDH1 PCF11 PCP4L1 PCSK5 PDCD4 PDK4 PDXP PEDS1 PEG10 PEG3 PELO PERP PFDN2 PFKFB3 PFKFB4 PGAM1 PGD PHF13 PHF23 PHLDA1 PHLDA2 PIM2 PIR PITHD1 PKP1 PKP3 PLA2G2A PLAUR PLCH2 PLIN2 PLIN3 PLPP1 PLPPR5 PMAIP1 PNMA8B PNP PNPLA8 PNRC1 POF1B POLE3 POLR1E POLR1G POLR2J3 PPIF PPM1D PPP1R14C PPP1R15A PPP1R15B PPP1R18 PPP2CA PPP3R1 PPP4R3A PPTC7 PRDX1 PRELID3B PROM2 PRRG4 PRRX1 PRSS8 PSAT1 PSMD2 PSME3 PSME4 PTGS2 PTN PTP4A1 PTTG1 PTX3 PVALB PYCR1 PYGO2 RAB1A RAB21 RAB32 RAB33A RAB38 RAB3A RAB5IF RAB8B RAB9A RABGEF1 RAC3 RAET1G RAI2 RALYL RAN RAP2B RASD1 RASGEF1B RASSF1 RASSF8 RASSF9 RB1CC1 RBBP6 RBM8A RBP7 RCOR1 REL RELA RELB RELT RFXAP RGMA RGS16 RGS4 RHEB RHOB RHOF RHOV RHPN2 RIPK2 RIPK4 RIT1 RLF RLIM RND3 RNF103 RNF11 RNF113A RNF114 RNF122 RNF138 RNF19B RNF39 RNF6 RP2 RPAP3 RPL22L1 RPS26 RPS6KA5 RRAGD RRAS2 RRM2B RSBN1 RSRC2 RUSC2 RYBP S100A14 S100A16 S100A2 S100A3 S1PR3 SACK1A SACK1B SASH1 SAT1 SBDS SCAND3 SCEL SCML1 SDC1 SDC4 SDCBP SDCBP2 SDE2 SDF2L1 SDHA SEC24A SELENOK SEMA7A SERP1 SERPINB2 SERPINB5 SERPINE1 SERTAD1 SERTAD2 SERTAD3 SERTM1 SESN2 SFMBT2 SFN SFPQ SGK1 SH3GL3 SIRT1 SIX4 SLC15A4 SLC16A1 SLC25A33 SLC25A44 SLC38A2 SLC39A14 SLC41A1 SLC4A7 SLC7A1 SLC7A11 SLC8A3 SLCO3A1 SMAGP SMN2 SMOX SMTN SMURF2 SNAI1 SNAPC1 SNIP1 SNRPB SOCS1 SOD3 SOWAHC SOX15 SOX7 SOX9 SP4 SPAG9 SPARCL1 SPINK5 SPRR1B SPRR2A SPRY2 SPSB1 SPTY2D1 SPX SQLE SQSTM1 SRF SRSF2 SRSF3 SRXN1 ST14 STC1 STIP1 STK26 STX11 STX3 SULT2B1 SYAP1 SYT8 TACR2 TACSTD2 TAF13 TAF4B TAF7 TALDO1 TBCC TCEA3 TCEAL2 TCEAL6 TCP1 TENT5A TENT5B TFAP2A TFAP2C TFE3 TFG TGFA TGIF1 THOC6 TIAM1 TICAM1 TIFA TIGD3 TIMM17A TIMM23 TIPARP TMED5 TMEM102 TMEM107 TMEM11 TMEM132C TMEM40 TMEM74B TMOD1 TMPRSS11D TMPRSS4 TNFAIP3 TNFRSF10A TNFRSF10D TNNI2 TNS4 TOB1 TOB2 TOPORS TOR1AIP1 TOX4 TP63 TPPP TPPP3 TRA2B TRIB1 TRIM16 TRIM29 TRIM36 TRMT10C TRPV3 TSC22D2 TSC22D3 TSPYL2 TUBA1C TUBA4A TUBB2A TUBB4B TUSC1 TWIST1 TWNK TXLNG TXN TXNRD1 U2AF1 UAP1 UBAP1 UBC UBE2D1 UBE2D3 UBE2M UBE2N UBE2S UCHL3 UCN2 UCP1 UFM1 UGDH UNC5B UPK1B UPK3BL1 UPK3BL2 UQCC4 UQCRB UQCRC1 UQCRFS1 UQCRH USP10 USP2 USP38 UTP18 VAPA VAT1L VAV3 VBP1 VDR VEGFA VPS37B WASF3 WBP11 WDR43 WDR47 WEE1 WNT11 WTAP XBP1 XDH XKR9 YAF2 YARS1 YPEL5 YRDC YWHAG YWHAQ YWHAZ YY1AP1 ZBTB2 ZBTB21 ZBTB43 ZBTB7B ZBTB9 ZC3H12A ZEB1 ZFAND2A ZFAND5 ZFP36L1 ZFP37 ZFP91 ZNF143 ZNF165 ZNF223 ZNF281 ZNF296 ZNF304 ZNF367 ZNF385D ZNF503 ZNF574 ZNF593 ZNF593OS ZNF597 ZNF614 ZNF622 ZNF703 ZNF750 ZNRD2 ZPR1 ZSWIM4

Column: 41598_2023_35468_MOESM4_ESM.xlsx-696_up_protein_coding_genes-Supplementary_file_1_DEGs_FECD_vs_Control
Caption: Overall, 24,636 genes were extracted from the 60,**1**  Supplementary Information 4
Genes (678): A2M ABCA6 ABCB1 ACCS ACKR1 ADAM12 ADAM28 ADAM33 ADAMTS12 ADAMTS7 ADAMTSL4 ADCY2 ADCY6 ADGRA2 ADGRA3 ADGRB2 ADGRE2 ADORA1 AEBP1 AFAP1 AGAP5 AGAP6 AGAP9 AGRN AIF1 AK5 AKAP12 ALAS2 ALDH3B1 ALOX5AP ALPK2 ALX4 AMZ1 ANGPT1 ANK2 ANK3 ANKAR ANKH ANKMY1 ANKRD1 ANKRD23 ANKRD33B ANKRD53 ANKRD61 ANTXR1 ANTXR2 AOX1 APBA2 APELA APLN APOC1 APOL1 APOL3 APOL4 ARHGAP18 ARHGAP28 ARL17B ARVCF ARX ATOH8 ATP11A ATP6V0A4 BAMBI BDKRB2 BDNF BGN BIVM BMP1 BMP3 BMP6 BOC BRICD5 BSN BST1 BST2 C1QA C1QB C1QC C1QTNF1 C1QTNF6 C1RL C2 C3 C4A CA1 CACNA1F CACNB4 CAD CADM3 CALHM2 CAPN6 CASTOR2 CBX8 CCDC136 CCDC154 CCDC188 CCDC68 CCDC69 CCDC80 CCND2 CCNI2 CCR1 CD14 CD163 CD200 CD74 CD93 CDC42EP1 CDC7 CDH11 CDH24 CDK6 CDON CELF6 CEMIP CEP295NL CES3 CES4A CFAP144 CFAP44 CFAP46 CFAP54 CFAP70 CFAP90 CFH CFI CHEK2 CHI3L1 CHST6 CLDN15 CLDN2 CLEC2D CLEC5A CLHC1 CLIC6 CLSTN3 CMKLR1 CNTN3 COCH COL1A1 COL26A1 COL3A1 COL4A1 COL4A2 COL5A1 COL6A1 COL6A2 COL8A1 CORO1A CPLANE1 CPLANE2 CPVL CRB2 CROCC CRYBB2 CRYGS CSF1R CSF2RB CST1 CST2 CST4 CTHRC1 CTSA CXCR6 CYBB CYBC1 CYBRD1 CYP24A1 CYP27A1 CYP2D6 CYTH4 DAAM2 DAB1 DCDC2 DCLK1 DDX60 DDX60L DECR2 DENND6B DEPP1 DFFB DGKI DIRAS3 DISP1 DMBT1 DNAAF4 DNAH6 DOCK8 DTX4 DYNC2H1 EBF4 ECHDC2 ECM2 EDDM13 EDN3 EDNRA EFEMP1 ELMOD2 ENPEP EPCIP EPS8 ERAP2 ERCC6L ESM1 EVI2B EXD3 EZHIP F5 FAM174B FAM227A FAM234A FAP FBN1 FCER1G FCGR1A FCGR2B FCGR3A FGD3 FGF17 FGF9 FGL2 FGR FHL2 FLRT1 FLRT2 FMNL1 FN1 FRY FRZB FUT2 GABRE GALNT1 GALNT10 GALNT14 GALNT7 GATA6 GBP2 GBP4 GDF5 GDPD5 GFRA1 GGT5 GLIPR2 GNB3 GNS GOLGA8M GOLGA8O GOLM1 GPC3 GPC4 GPR171 GPR34 GPR65 GPRIN2 GPX7 GPX8 GRAMD2A GRAP2 GSC GUCY1A2 H3C3 H6PD HAMP HBA1 HBA2 HBB HCK HDAC4 HEG1 HEMGN HERC6 HHIPL1 HLA-DPA1 HLA-DRA HLA-DRB1 HLCS HNMT HSD17B2 HSPG2 HTR1D ICA1 IFI30 IFI44 IFI44L IFITM2 IFITM3 IGF1 IGFBP2 IGFBP4 IGFBP7 IGIP IGSF6 IL10RB IL15 IL4I1 IQCE IQSEC3 ITGA11 ITGA3 ITGAX ITGB2 ITGB8 ITIH5 JADE2 JAK3 JAZF1 KCNE3 KCNIP2 KCNQ4 KCNT2 KIFC3 KISS1 KLHDC7A KLHL4 KRT7 KRT80 KRT81 L3MBTL3 LAMA5 LAMP3 LAPTM5 LCAT LCNL1 LDLRAD4 LGALS9 LILRB2 LIME1 LIPT2 LMX1B LOC102723475 LOC102724652 LOC107983987 LOX LOXL1 LRP5 LRRC32 LRRC37A LTBP2 LXN LY75 LY75-CD302 LYN LYVE1 LYZ MADCAM1 MAP1LC3C MAP3K12 MAPK11 MAPK12 MARCO MARVELD1 MAST3 MATN3 MAVS MCAM MCC MCOLN2 MCOLN3 MDFIC MDK MEGF6 MELTF MEST METTL24 MFAP2 MGAT3 MGP MLKL MLLT1 MME MMP2 MMP25 MMP9 MNDA MORC4 MOXD1 MPEG1 MRC1 MRGPRF MRI1 MS4A4A MS4A7 MSMP MSR1 MVB12B MYBPH MYO1G MYRF NALF1 NCF4 NCKAP5 NDST1 NEB NEGR1 NEK6 NEURL1B NKD2 NMI NNMT NOX4 NPAS3 NPM2 NPR3 NREP NRP1 NSUN7 NTN3 NTN4 NUTM2A NXPE4 ODF2L OLFML2B OLFML3 OR51E2 OR52B6 OSMR OXTR P2RY14 P3H2 PABPC1L PACS1 PADI2 PALLD PALM2AKAP2 PAPSS2 PAQR8 PARP12 PARP4 PARP9 PCDH10 PCDHAC2 PCP4 PCSK1 PCSK6 PDE10A PDE11A PDE5A PDGFB PDGFRB PDPN PDZRN4 PEAR1 PGGHG PHLDB1 PIEZO2 PIK3AP1 PKD2 PLAC9 PLCB2 PLEKHA4 PLEKHG1 PLEKHG4B PLEKHH1 PLGLB2 PLTP PLXNA1 PLXND1 PNMA2 POGLUT3 POSTN POTEC PPP1R9A PRDM6 PREX1 PRICKLE1 PRICKLE4 PRKCH PROS1 PRR15 PRR16 PRR4 PRR5L PRSS23 PSTPIP1 PTK7 PTPRJ PTPRU PXDN PXMP4 RAB11FIP1 RAB11FIP3 RAB11FIP4 RAB36 RAB40A RABL2A RARRES1 RARRES2 RASGRF2 RASGRP2 RBFOX1 RCAN1 RDH10 RDH5 RECK RECQL4 RGL2 RGS22 RHOJ RIPK3 RNASE1 RNASEL RNF112 RNF113B RNF135 RNF207 RNPEPL1 SAA1 SAMHD1 SASH3 SCCPDH SCIMP SCN8A SCRG1 SCUBE3 SEC31B SELENON SELL SELPLG SEMA4F SEMA5A SERPINA1 SERPINA3 SERPINB4 SETBP1 SEZ6L2 SFI1 SFXN2 SGK2 SH3RF3 SHOX SHROOM1 SHROOM4 SKP2 SLC11A1 SLC13A4 SLC15A3 SLC16A12 SLC16A9 SLC18A2 SLC26A4 SLC27A6 SLC2A10 SLC2A5 SLC34A3 SLC40A1 SLC43A3 SLC44A2 SLC46A1 SLC6A20 SLF1 SMAD6 SNED1 SPAG17 SPAG6 SPARC SPATA17 SPDYE1 SPDYE2 SPDYE3 SPDYE6 SPDYE8 SPDYE9 SPEG SPI1 SPIDR SPINT1 SPP1 SPTB SPTBN5 SQOR SRPX2 ST3GAL5 STAB1 STAG3 STAT2 STOX2 SULF1 SULF2 SULT1A4 SUSD2 SVEP1 SYNE3 SYT12 SYT15 SYT15B TAS2R13 TAS2R20 TAS2R3 TAS2R4 TBC1D10C TBC1D16 TBX1 TBXA2R TCIRG1 TCTN1 TENM2 TENM3 TENM4 TGFB2 TGFB3 THBD THBS2 THBS3 THEMIS2 THSD4 TIA1 TIMP1 TINAGL1 TIPE2 TMEM130 TMEM254 TMEM35B TMEM45A TMEM63A TMEM80 TNC TNFRSF11B TNFRSF1B TNFRSF25 TNS3 TP53I11 TPCN2 TPM1 TRAIP TRANK1 TREM2 TRIM17 TRIM6-TRIM34 TRIM65 TRPV1 TSHR TSNAXIP1 TSPAN18 TSPAN4 TTLL3 TTLL4 TTYH1 TTYH3 TYRO3 TYROBP UBA7 UPP2 USP17L2 USP18 VCAN VLDLR VSIG1 VSIG10L2 VSIG4 VSIR VWA2 WNT4 XAF1 XRCC3 XYLT1 YPEL4 ZBED8 ZBTB3 ZCCHC24 ZDHHC12 ZFP82 ZKSCAN7 ZNF135 ZNF214 ZNF273 ZNF454 ZNF469 ZNF493 ZNF528 ZNF624 ZNF660 ZNF662 ZNF671 ZNF681 ZNF785 ZNF793 ZNF98 ZNF99
